Paper: PMC9997903
Gene lists read by software from the paper's tables and supplementary files (Rummagene). Names were converted to human gene symbols, whatever the organism studied; row order is not kept.

Column: pone.0281396.s005.xlsx-Fig2-Gene_Symbol; pone.0281396.s005.xlsx-Fig2-ENSEMBL_GENE
Caption: genes in normoxic vs hypoxic and hypoxic vs hypoxia plus 200 μM BCP in **S1 Table**  Data sets for all Figs 1–8 and S1 Fig.File contains the supplemental tables described in the manuscript.(XLSX)  Click here for additional data file
Genes (8): PFKFB3 PGAM1 PFKFB4 GPI PGK1 HK2 LDHA SLC2A1

Column: pone.0281396.s005.xlsx-Fig7-Gene_Symbol; pone.0281396.s005.xlsx-Fig7-ENSEMBL_GENE
Genes (21): IL1A ASNS EGLN1 VEGFA JUN CXCL8 CCNA1 FOS SIRT1 RORA CREBRF TNIK ERO1A PTK6 CA9 PPP1R15A PPP2R5B ALB EGLN3 MKNK2 RRAGD

Column: pone.0281396.s005.xlsx-FigS1a-ENSEMBL_GENE
Genes (1336): U2AF2 IL27RA FDXR THOP1 PSAT1 LZTFL1 TXNIP MYLIP ZMYND19 RNF227 MEX3B BTN3A1 FANCE POLR3D C8orf58 TAX1BP1 CRCP PSMB5 TCAF2 ACE NCOA1 IPMK SFR1 TNFRSF10D ATAD3A PUM3 TIMM8A TRIM9 SLC16A1 PLEKHG1 MLX ZSWIM5 S100A7 PDGFC C1QTNF1 SMN1 OXNAD1 ISG20 CABLES1 FGFBP1 NEBL CAPN2 MRPS7 RNF141 SERPINB8 B3GNT5 MXI1 UGP2 KRT6B RXYLT1 SLC35G1 ACLY RORA ACTG1 SLC26A2 CRYL1 TSC22D2 MVD XPO4 NDUFAF8 PPP1R3B GATM CDCP1 AAAS ADGRF4 ORC5 INPP5D RTN2 COL4A6 FDPS CLIC4 GPATCH4 TPRG1 ATP2B4 PTGES NOTCH3 EDEM1 HSP90AA1 BYSL NPM3 CHMP2B ALKBH5 MSANTD3 NGFR MOCS1 SKP2 AHNAK2 VEGFA ISCU SMARCD2 ERO1A SAP30 AIDA STN1 KRT6C UBE2R2 PGAM5 SNX3 AURKAIP1 KLF3 FMNL2 ITPK1 HPGD F2RL1 CTSL SRSF6 CYB5R2 DSCC1 LAMB3 CDK6 FRMD5 DGAT2 UNC5C LSS KRT17 UACA S100A6 CENPB GPR146 BCL7A PLAUR ARL4C ULK1 SLC25A19 PROS1 KLK10 GBE1 CD58 SUMO3 IFI16 C5orf46 IMP4 SACK1B UTP11 ATP7A NUP160 RIOX1 CAST NUP210 TNIK KDM7A PKP2 CYP1A1 GPS1 ARRDC4 LSM10 DDX10 TBC1D30 TRMT1 ANKRD37 SMAD9 STC1 ASB13 SERPINB1 MISP TRADD C8orf33 CFAP96 DYNC1I1 ABCC2 MCM7 NDUFAF4 EDN1 SEH1L WDFY1 FAH CDK5RAP1 PSEN1 EBNA1BP2 EHF NOP56 VIM NEURL3 AHNAK TBC1D8B HRH1 MLLT3 E2F1 WDR12 MRPL36 ANKRD13D CXCL1 PI3 SCFD2 MCM2 NR2F1 SUPT16H EFNB3 FGF2 CHORDC1 LRP8 OTUD1 CA9 WNK2 TNNI1 HIPK3 PNMA1 POLR2K SRD5A3 PRPF38B MIMS1 PLP2 SFXN3 SPRR1B ZBTB2 NXT1 USP18 ARNT2 DEFB1 CNIH4 BMPR2 CCDC71L CCN2 ADAMTS15 CBR1 RAET1L WNT9A FARSA CCT7 TMEM158 DEPTOR SPR RAB20 FARSB SLC7A11 CSTB FOXO3 ENTPD1 TEX2 HSD17B7 SPDEF COPS6 KCTD11 RFC3 MID2 ME1 MTHFD1 RPUSD2 COL17A1 ITPRID1 FTL HILPDA ADAM17 GMNN PLAU NOLC1 MRM1 CCDC85B RUVBL2 RTN4 SLC12A8 OSBP2 KLF2 DSG2 SNAPC4 HMBS SLITRK4 FXN KLF5 FBXO32 BCS1L MYBBP1A HOXA11 RNF223 MKNK2 ARLN TREM1 ASF1A ZNF593OS USP5 SSBP2 ATRN PMP22 GUCY1A2 ZSWIM6 MLKL SETBP1 TONSL HMGCR BTG1 CMTM8 H1-0 LDAF1 ASNS GLTP HEG1 ECE1 GJA5 LDHA NKX1-2 IGFBP5 HSPBAP1 TRMT6 DSC2 SIGMAR1 GNRH1 SEMA4B ALDH3A1 VEGFC NMB IFT70A DSP JAG1 ZNF202 SERPINB7 BRD10 LPIN1 URB2 KCTD9 C1QTNF6 PUF60 SULT2B1 CTPS1 SLC16A14 CRABP2 TGFA TSEN54 FDFT1 MYH15 AK4 POLE3 ITGB8 EFNA3 MOAP1 MEX3D BOP1 FASTKD2 CCR1 CTSV TNFAIP8 SYDE1 CUEDC2 PMEPA1 LARGE2 PGM2L1 WDR45B CHID1 S100A10 TENT5C HSD17B10 MTCL2 TRIM36 DLX2 RHOU RPIA MARS2 ALYREF EGLN3 MYOF ALOXE3 IDNK CAMK2N1 E2F2 RPP40 ZNHIT6 AP1B1 YEATS2 FGD4 CCL2 NPY1R GNL3L PFKFB4 HSD11B2 BMP2 TDRD7 RRP12 ADM DSG3 POLDIP2 CDC42BPA MRPL4 CLK1 CNOT8 RRAGA SIAH2 S100A11 SEMA6A ZNF395 RRS1 IKBIP CDC25A EMP1 RTL8C ELK3 C1orf116 FOSL2 DUSP1 NRN1 SART3 CCNA1 WDR46 PREB GEMIN5 UBXN8 TFB2M NSDHL REPIN1 ATF7IP TRPM8 PPP1R18 THEM6 MCM3 TMEM216 LRAT ZFP36 IL17RD TIMP3 ERICH2 TAB2 SOX4 MTERF3 ZNF449 FOXQ1 SRM AP5S1 SERINC1 TTLL12 TNIP1 SQLE MEF2A SLC2A1 C11orf68 SLC43A2 CSF2RA PRNP ANXA1 CAPG OXSR1 COASY PDE12 OAF NABP2 C1RL ANKMY2 H6PD TMEM178B CSK BCL2 CD70 CD109 SELENBP1 CHCHD4 PRKAA2 SCGB3A2 ADCK1 DUSP5 CD82 PSMG3 FASN WDR4 SCD UNG MRPL28 GNA15 ATXN7L2 TMSB10 CBX6 FHL2 MRPL27 CHML IGFBP4 ARHGEF19 ANGPTL4 KIFAP3 BRIX1 NASP EGFR MRTO4 MUC1 FAM13B KLC2 ASIC1 S100P PIP5KL1 MNMIP1 IGSF3 ACSBG1 NOG AARS2 ACAA1 FEM1C PRMT1 SFXN2 SYNPO PLIN3 ERRFI1 FOS CEP112 S100A4 RALB CSGALNACT1 SDCBP COA4 TIMM17A NXPH4 PSMD3 PTGS1 CAPS2 RBM26 SAT1 MOB3A BDH1 ITGA5 AKR1B10 KATNB1 UPRT NUDT18 TAMM41 KDM4C FRY CPT1A DAPP1 SERPINE2 HSP90AB1 SLC18B1 SNTA1 NUP188 GPAM HSPB8 WASHC3 OSMR HMGCS1 CEBPG PA2G4 EIF2B3 NOP58 TM4SF1 NINJ1 RNASE4 KIAA1549L LAMA3 DMBX1 TIMCC UBIAD1 HLA-A EGLN1 CIAO1 DDX17 ZBTB4 SORBS2 HEATR1 RPL22L1 SNRNP200 MTA2 INSIG2 PRMT3 RFC2 SYNGR2 MYL12A NLE1 DUS1L OLFML2A NRAS GCDH ERG28 PLCXD1 DKC1 CLDN1 SNRPC SGPP2 TACO1 SHISA9 HSPA14 PDLIM1 NHP2 TPX2 SOCS3 SOX9 KCMF1 PDCD1LG2 DKK1 TMEM123 UPP1 MICB MCUB LTV1 EXOSC2 GOLGA7B MAF MCM5 SLC35F3 WFDC3 MGST3 UBAP1 KBTBD6 BNIP3 PROCR ATXN1 PTEN DYNLL1 TTC9 SLC22A23 ARSH SLC44A3 HIF1A FPR3 IDI1 POLR1H RRP9 ZSCAN31 WDR54 PANX1 MSN TEK RRAGD CNNM4 GJA3 CYLD B4GALT2 SMS DFFA SPRR2A PICALM GOT2 DHCR7 MAK16 PPP2R5B ROR1 SLPI FOSL1 NT5E SLC25A20 SCAMP3 NBPF8 KLF6 TXNDC17 CHST15 CXCL8 HNRNPF SRCIN1 BHLHE40 SLC25A33 SNU13 DPH7 DIPK2A PYGL CYCS DOCK11 RAB6A BARX2 HLA-E NOL6 GJB2 PODXL AGPAT4 BSPRY TMEM45A RAD51C UMPS FAM162A ELAC2 PLEKHA5 KLF10 MANEAL SLC39A3 SLC50A1 BIRC3 RIOK3 PRICKLE2 IL32 KLF8 KDM5B SLC35D2 INHBA UBTD2 DNAJB2 HBEGF ADAM12 DTNA ARPC2 SEPTIN10 PLCH1 ADAM9 TIPARP RRP1B IL12A A2ML1 TRIB3 DYNLT3 ITPR1 PBX1 UBASH3B UTP25 CCDC86 MYC ALB CAVIN3 ACER3 CNN3 CDK4 PAM SELENOI SLC35A3 PGM1 GPAT3 SHISAL1 WDR47 DCBLD2 HNRNPAB MRPL15 DPH2 SLC25A28 FOXI1 SACK1D RGS16 POLR3K C11orf86 DHRS3 NRIP1 LAS1L WASL ZNF618 BEND3 ING5 PRPS1 ITGA2 ARRDC3 POLE2 YDJC EPHB1 TTI1 ANTXR2 APOL6 TIPIN RNF217 IL6R SLC20A1 GTPBP6 LAP3 ABCE1 INSIG1 TUBB2A URB1 ANXA3 UBALD2 RSAD1 ADAT2 TOR3A CDKN1A NOTCH1 TACSTD2 C9orf152 CPA4 UNC5B MCRS1 SPRR2D GLCE FYN COQ3 ENDOD1 TOMM40L VGLL1 BTN3A2 SRSF2 NFATC2 FAAP100 NEU3 ANO6 AMT LRATD1 DNER DDX11 MARCKS CORO2A MRPL18 MRPL12 BNC1 NTMT1 RRAS TRMT61A RPS6KL1 ZC3HAV1L NPC2 FAM167A ETS1 TCF7L1 SERPINB6 CHCHD10 NALF2 DCAF6 SLC1A3 PLA2G4A GRB10 EHD2 SRSF3 MAFF AARSD1 VAT1L IDS TOMM40 POLR1B FAM135A GPR137B RNF19B TMEM171 RBM42 VIPR1 PRELID2 SCEL ARPC5 IL36RN CDCA7 MCL1 MAGOHB HES1 ATOSB TRPV3 CYP51A1 CAV1 CEACAM1 FHL1 PTK6 TRA2B CA12 ZC3H7B NUP155 SMPD2 DHX34 AFAP1L1 KAT6B DCXR ARHGEF26 CENPM SDR16C5 COQ8A VDR SLC5A6 GABRP MB ST8SIA6 UHRF1 RCC1 CEBPD GDF15 NFIL3 CSRNP1 MRPL20 ENTREP3 ATP6V0E2 SLC2A6 RNF24 VGLL3 ITGB1 MEX3C UTP20 WDR74 PELP1 MRAP2 CYP1B1 IGFBP3 PLEKHA2 NUP35 VARS1 ULBP1 ING2 MIDEAS SLC16A13 NAF1 MVK PCBP3 SHPK FAM43A NCR3LG1 SURF6 PERP ECM1 IVL LIMK2 WASF2 CLDND1 LOXL2 EGR1 FOXRED2 CALB1 FZD8 TNFRSF11A ADORA1 PGK1 PFKFB3 TP63 HGH1 GEMIN6 PHEX EBP UGT1A7 DHX29 LAMP2 TNFRSF19 ABLIM3 IDH1 MAP2K1 HSPA13 ALDH1B1 CTNNBIP1 ARHGEF37 FUT3 NOC2L SLITRK6 HK2 MICA NUDT16 STOML2 ITGB4 TMTC2 COXFA4L3 ZNF593 OGA PLEK2 TNNT1 THAP7 LHFPL2 OPHN1 BACH1 GPN3 SLC29A1 POP5 RRP8 CDS1 PNPT1 TRAP1 BZW1 FAM241A C1orf226 MOB3B RASSF3 POLRMT FNBP1L TSPAN5 MAFB BRK1 B3GNT3 AREG NARF ATP6V0B FKBP5 PTGES2 ESF1 P4HA1 AAMP SWT1 FRAT2 LIG1 ARL14 IL1R2 F2R ZNF485 SLC19A2 SLC6A6 SC5D CCSAP UBL4A HNRNPD DDX51 CHDH DNAAF9 PPM1G PITPNC1 GINS3 SCARB2 WDR3 SAMHD1 KDM3A TAP2 RNF128 IQGAP2 NOC3L PADI2 CALCOCO2 CSTA CREG2 NUCLEOLIN TMT1A KDM4B POP7 SAMD9 G6PD RIMKLA NAV2 ZFP36L1 PLOD2 PHB1 CARS1 AKR1B15 RDH13 UTP14A TUFT1 SOSTDC1 OPTN CCL28 ISOC2 PTPRR YPEL5 SACS RNF122 ANAPC2 NOP2 WSB1 IRS2 NDRG1 PIGQ PRMT6 FLNB MT2A ATRIP LY6E RLF PLPP2 VEGFB BNIP3L LPIN2 DOHH NUDC PIGV PPIH DDX21 DHX37 NEURL1B ETV6 MRPS2 TGFBI BRMS1 CYC1 IFRD2 AFG2A POLR3H GPD1L NOL10 BCL11B ZXDB SF3B5 FGFRL1 PDRG1 ZDBF2 RAB22A SOS2 PPIF AHSA1 DHRS7 TNIP3 SPRR2E MISO1 RYBP LGALS1 NECTIN4 WNT10B STARD4 CLIC1 SLC16A2 B3GAT2 COL4A4 GEMIN4 EPOR TTYH3 SAC3D1 TGFBRAP1 JUND KANK4 CEACAM6 KRT80 LRRFIP1 CD59 ZBED8 MRPS26 SP6 SNX10 PRDM1 IER3 TOMM6 NOL11 WDR75 SLC2A3 TNS3 SNX33 MYPN SLC1A1 IL13RA2 ARAP3 KANK1 MYB CSRP2 UBE2T MET AMER1 WDR36 RGMA MRPS12 TOE1 PRLR EIF1 ZNF185 SORT1 QSOX1 TRIQK RRP7A SRSF7 IMPA2 SESN3 ACP5 MRPL24 PHLDA1 DCAF13 KLF4 EDN2 SLC16A9 WDR35 CAMKK1 DSE TNFSF15 GYS1 SORD RHPN2 NTPCR PDK3 POLI TRIM28 TPBG PAK1IP1 SLC66A3 TFCP2L1 NUFIP1 TGM1 CCT5 BAG2 PEG10 HMGCL CCNG2 YJU2 CITED2 ZNF365 MRPS34 SNX29 GFUS IFNGR2 ERVMER34-1 PCNA C11orf98 PIAS2 SYTL2 CDA EIF4E3 CTSB MRPL38 GPI WRAP73 PJA2 NUDT16L1 CD99 SUV39H1 LETM1 TMEM255B MAP1LC3B HSPA4 DHCR24 JUN JOSD1 ITGA6 CENPX SPRR1A CCT3 KYNU ABCF2 SLC39A7 TIMM10 PPFIA4 NHERF2 MIEF1 IL1B PNP TMEM201 P4HA2 SLC25A15 KAT2B KRT16 TMPRSS11E PRPF3 SNX9 WDR43 EREG PKIB POFUT4 UBQLN4 NOC4L DDX56 RABEPK ZNF692 AGTPBP1 SKIL PNRC1 IL1A NOP14 FLRT3 CMIP ISM1 HAPSTR1 PDP1 USB1 PODXL2 SLX9 IRF6 NRP1 WDR62 CD55 FTH1 SET MTMR11 MRPS9 TMEM87B SMIM3 COA7 MSMO1 DAPK2 LURAP1L MPV17L2 FPR1 PPP1R15A SEC61G RTN4RL1 RANGRF DNAJA1 DPP7 KCNMA1 TNFAIP2 PSMC4 ID3 EXOSC4 VLDLR ABCG1 CREBRF PUS1 SERTAD2 DUSP6 HECA CYB561 CASP14 RAP2A RCL1 RAB5B LSM2 TMEM59 NMRK1 SETD1B PPIL1 STX11 TIMELESS AKR1C2 ADISSP TRMT10C ZNF488 TGFBR1 POLR2G SSRP1 TMEM97 TBL3 PIR PRKCA XDH STC2 ACOT9 HNRNPDL AIRIM SFXN4 MLLT1 HLA-B KATNAL1 DLX1 KIF22 IL1RAP AGFG2 CD24 HTR7 WDR5 POLR1E SDC4 SLC29A2 LYPD3 NSUN5 LYAR CBX2 DCPS KLF12 EFEMP1 PPRC1 SH3BGRL3 MALL PACSIN3 TOMM22 FAM110C PARP4 FAM107B MPZL3 PBXIP1 MRPL41 PSMG1 SDF2L1 TKT PGAM1 CCT2 NAGS PPL TCTN2 AARD CBL HDAC9 FAM47E-STBD1 DUSP3 IL1RN RP2 PTTG1IP F3 GJB3 LOX LRP1 RERG NFATC4 SLC25A1 MRGPRX3 DCTPP1 TES RPS19BP1 FANK1 COA3 KIAA0319 APEH GPR160 SLCO4A1 GPRC5A HHLA1 PCYOX1L ARFGEF3 KLF7 ALKBH2 PIK3R3 PRXL2C MPIG6B MFSD2A DUSP10

Column: pone.0281396.s005.xlsx-FigS1a-Gene_Symbol
Genes (1334): YPEL5 SLC7A11 LETM1 SNX3 KIF22 UHRF1 COA4 SNU13 CRCP SCO2 KRT16 PEG10 IDNK AP1B1 PODXL SEMA6A TFB2M CARS1 CLIC1 TAX1BP1 CCL28 POLDIP2 S100A6 ZNF485 MIEF1 NMB CD24 PNP MRPS12 IFRD2 IVL IL1R2 SLC16A1 HMGCR GYS1 VDR RRAGA USP5 TNNT1 LPIN1 CBR1 MCM3 SORD LRP1 LAMB3 B3GNT3 C8orf33 NINJ1 PHEX C5orf46 NOP2 TMEM178B HMBS SAT1 FNBP1L CLDN1 RGS16 RXYLT1 DCBLD2 TNIK P4HA2 UBQLN4 FKBP5 SLC16A14 NRN1 POP7 FAM43A DCXR ARRDC3 NMRK1 KLF5 RYBP MAFB GBE1 NUP188 PPIF MFSD2A PSMB5 FOS CCDC85B ZBTB2 SMS PSAT1 UACA FOXI1 SFXN3 PAM ST8SIA6 CITED2 ADAMTS15 ZC3H7B PIR KAT6B GPR160 TRADD TPRG1 HES1 SYNPO ANO6 SC5D RNF24 MEX3D SLC35A3 CEACAM1 UPP1 VEGFA LSS SLC50A1 TPX2 SMPD2 BMPR2 INSIG2 DLX1 PRKAA2 PREB ASIC1 FTH1 STC1 CYC1 PBX1 G6PD LRRFIP1 SDCBP TBC1D26 PLEKHG1 NRAS CALB1 PLEKHA2 SDC4 PPP1R3B NXPH4 CCT2 ESF1 MCM7 GEMIN6 NUDT18 EDEM1 PCNA CA12 MARS2 AARD ITGA6 SPR PSMC4 COQ8A SLC2A3 SART3 TRIM9 MAGOHB SRM ALKBH2 TIPIN PPIH MOCS1 PRDM1 MRPS7 WDR46 EMP1 HLA-A NOL10 PTGS1 NFATC4 ALYREF ACLY SLPI SNX29 RSAD1 DEFB1 SLC44A3 DSG2 PAK1IP1 GLTP CCNG2 RAB20 HSPA13 REPIN1 WNK2 TRAP1 SLC2A1 MEX3B EGFR PDP1 CRYL1 FDFT1 MISO1 EREG ADAM9 SNAPC4 KCNMA1 B4GALT2 PLEKHA5 FGD4 SERINC1 AP5S1 ALKBH5 FANK1 EDN1 MYLIP MAP2K1 TRPV3 AKR1C2 LOXL2 C9orf152 AK4 TNIP3 GPAM EGLN1 SURF6 OLFML2A MTMR11 RAB6A DHRS3 ARPC2 KCTD11 ATAD3A GPS1 ANXA1 GNL3L LRAT ATP2B4 SLC6A6 PRPF3 SERPINB7 SFXN2 RNF19B EHF ZFP36 BNC1 GOLGA7B IL36RN KAT2B CAMK2N1 IL6R NDUFAF8 RRP8 RRS1 PKIB POLR1E F2R ATXN1 WDR35 PARP4 BHLHE40 DPH7 PRNP KRT6C YJU2 UBTD2 IER3 CLK1 PNRC1 UBXN8 RAD51C GJA3 BRIX1 CDCA7 VARS1 MSN SLC20A1 POLR1H RASSF3 ADORA1 SPRR2A TNFRSF11A ETS1 AHSA1 DUSP3 SNRPC BTN3A1 MLX CD70 GFUS CRABP2 EGR1 MTERF3 ARAP3 A2ML1 GJB3 TEK TMEM171 NOTCH3 TIMM17A PI3 CBX6 APOL6 SYNGR2 KLF10 AIDA TEX2 ITPRID1 IMPA2 OXNAD1 PRLR CDK6 MOAP1 IGFBP3 TGFBRAP1 IGSF3 EIF2B3 SGPP2 UNG TGFBR1 PROS1 FHL2 RFC2 EFEMP1 PHLDA1 ANXA3 PIK3R3 JOSD1 KIAA1549L F3 AREG PJA2 TM4SF1 LYPD3 ZXDB PPIL1 MRPS26 LAP3 HNRNPF CTSL HNRNPDL POLR3K RNF223 NHP2 CYB561 PMEPA1 ACP5 SLC25A19 TBC1D30 AKR1B15 NUFIP1 TGFA AIRIM PGM2L1 MALL F2RL1 NHERF2 CHML DUS1L PICALM PLCXD1 TNFRSF10D RCL1 POLR1B ADM FDXR LAS1L PNPT1 PLP2 THEM6 JUND TOE1 CDC42BPA TRA2B STOML2 EHD2 SLC39A7 DSG3 SLC22A23 H6PD XPO4 DMBX1 ANKMY2 THOP1 ZNHIT6 NABP2 CAVIN3 DHX34 MEF2A MET GOT2 ZDBF2 TRIQK DDX17 RIOX1 ZSCAN31 IQGAP2 KDM4B KLF6 ZNF618 TOR3A OSBP2 MARCKS TMEM158 POLE3 SMN1 DOHH SERTAD2 HHLA1 PRELID2 RNF141 SLC25A28 MLLT1 CAMKK1 LIMK2 SAMHD1 SLC29A2 ARPC5 SUV39H1 TRMT1 GATM NCOA1 MANEAL RDH13 ABCE1 SORBS2 DNER OAF AFAP1L1 ZNF365 FBXO32 WDR3 COA3 UBIAD1 ERICH2 ATRN ARNT2 DCPS PNMA1 LRP8 GRB10 MRM1 WNT9A WASF2 ING2 DAPP1 NLE1 EDN2 MVK MPZL3 HDAC9 TNFRSF19 DSC2 ABCG1 DEPTOR MVD GTPBP6 HEG1 CCR1 SCGB3A2 SCFD2 SLC12A8 FAM135A OPHN1 PANX1 NPC2 HSD11B2 WASL TOMM6 NAGS IPMK KIFAP3 FUT3 KANK4 CMIP LRATD1 NOC2L SPRR1A RORA TKT NUP160 FARSB WRAP73 FAM47E-STBD1 GABRP WDR36 RTL8C PUF60 KDM7A FOSL1 GJB2 TRIM36 IGFBP4 RPP40 ISM1 BMP2 ATP6V0B UBASH3B WFDC3 DKK1 TMPRSS11E FAM241A NUDT16L1 POLR2G PLAUR RRAS ME1 WDR62 RFC3 GPD1L WDR43 CCDC71L C1orf116 GINS3 NEBL PSMG3 CEP112 LSM10 ALDH3A1 RRP9 GMNN UBL4A CCN2 MCL1 EIF1 MRPL4 PGAM1 BTN3A2 OPTN ZNF593 SLC66A3 EPHB1 CHCHD4 PLA2G4A ULBP1 SCEL PIP5KL1 BRMS1 RHOU ITGA2 SLC35G1 VEGFB NR2F1 SLC25A33 DCAF13 USB1 GNA15 CORO2A NOP14 MRPL41 TMEM255B CHID1 EBNA1BP2 SLC35F3 C1QTNF6 CENPM ITGB4 MYOF RCC1 GPR137B MKNK2 COA7 SKP2 SEC61G COL17A1 NUDT16 ZBTB4 PMP22 SPDEF POP5 SERPINE2 PTK6 POLE2 SKIL MID2 ISG20 POLR3H ZNF395 VEGFC VLDLR PPFIA4 FASN CNNM4 BCL2 IRS2 ATXN7L2 CAPS2 ARFGEF3 JUN LHFPL2 ACTG1 CTNNBIP1 TSPAN5 FOXRED2 URB1 MIMS1 TP63 FAH ISCU GPATCH4 ITGA5 WDFY1 CDK4 HSP90AB1 HILPDA FHL1 HIF1A BYSL RANGRF IKBIP CCT7 MAK16 C1QTNF1 PRPF38B ABCF2 DYNLT3 NOL6 ATOSB GEMIN4 CSGALNACT1 C11orf86 NT5E PDRG1 CDK5RAP1 HMGCL PFKFB4 RNF217 KLF3 LURAP1L CA9 TPBG CCDC86 NOC4L FGFRL1 ELK3 ZMYND19 NUP155 ANGPTL4 AHNAK INSIG1 EFNA3 TAP2 ERG28 HSPB8 INPP5D GJA5 NDUFAF4 HRH1 MXI1 TCAF2 TRIM28 TNIP1 MRPS2 SLC25A20 PSMG1 IDS RTN2 CSRNP1 PIAS2 C1orf226 MEX3C GUCY1A2 FRMD5 NOP56 TCF7L1 SDF2L1 TRPM8 PSMD3 LDAF1 MCM5 PRMT6 TIMM8A SRSF6 CXCL1 CTPS1 LARGE2 FTL ZNF185 STARD4 C11orf98 TNFAIP8 SIAH2 RPUSD2 HNRNPAB SERPINB6 DPP7 QSOX1 NKX1-2 HECA CSF2RA TMEM201 BDH1 IL12A ADAM17 FAM110C NSDHL SPRR2E SP6 B3GAT2 IDH1 CAV1 RTN4RL1 DKC1 AGFG2 ORC5 VIPR1 CASP14 UTP25 IFNGR2 CCSAP KDM4C HAPSTR1 SERPINB1 ARRDC4 S100A11 URB2 MGST3 ACSBG1 KATNAL1 SORT1 POLRMT ATP7A FMNL2 MRPL36 COASY AGTPBP1 MAP1LC3B RHPN2 CYP51A1 FLNB CUEDC2 CD58 TAMM41 MICB ADAT2 PDK3 SLC16A13 RAB5B KDM5B NOLC1 TACSTD2 FAM107B ATRIP EXOSC2 MICA TXNDC17 SLC16A9 PGM1 WDR12 CREBRF OGA E2F1 ASB13 RBM42 CCT3 PPP1R15A SNRNP200 RNASE4 ARLN PROCR PERP MRPL12 TGM1 BNIP3L PRICKLE2 CPT1A TTYH3 ALDH1B1 MRPS9 TMT1A ADISSP MTHFD1 MRPS34 CPA4 PDE12 SLCO4A1 AARSD1 ITPK1 ZBED8 PADI2 YEATS2 ELAC2 RP2 ARSH TRMT10C TSEN54 TMEM216 OSMR FANCE IL1RN ZNF488 WDR54 NARF RPIA CBL ZFP36L1 UNC5B CLDND1 ALB DAPK2 LPIN2 BACH1 VAT1L WDR47 DDX21 CHDH SLC35D2 CEBPD SRD5A3 CSK IL1B TMTC2 SH3BGRL3 ZNF449 FASTKD2 DGAT2 OTUD1 SHPK SOCS3 AAMP FPR1 ECE1 SLC18B1 SLC16A2 NALF2 ZC3HAV1L RAP2A ITGB8 PDLIM1 CSRP2 PPP1R18 RUVBL2 GEMIN5 ALOXE3 SLC29A1 HSPA14 MRTO4 KCTD9 DYNLL1 UGT1A7 HBEGF ANKRD37 POLR2K SLC26A2 EGLN3 NTPCR KLC2 DUSP5 SHISA9 DTNA BRK1 TRMT6 CYB5R2 ZSWIM5 SLC5A6 SLC25A15 CHMP2B NPM3 TUFT1 MIDEAS HNRNPD FPR3 TAB2 FOXO3 MOB3B PA2G4 UBE2T PLEK2 UPRT TIMM10 TENT5C BCL11B RBM26 HIPK3 LGALS1 WASHC3 CDS1 SACS FDPS KLF8 ZNF692 KLF2 FZD8 RPL22L1 AMT MRPL18 PTTG1IP SQLE KLF12 SELENBP1 HSP90AA1 HMGCS1 ECM1 CYLD RIOK3 RALB WDR74 ARHGEF37 SF3B5 PUM3 MRPL24 UMPS MPIG6B ARHGEF26 PPRC1 AFG2A DHX37 ING5 VGLL1 PPL ATF7IP MYL12A RNF128 UBAP1 SLX9 FOSL2 IFT70A KLF7 AARS2 WDR45B NUP35 CDA NEU3 ZSWIM6 SETBP1 EXOSC4 KATNB1 SRSF3 PSEN1 THAP7 MRPL27 ACER3 DCAF6 TMEM45A MISP NOG ULK1 HLA-E IL32 IMP4 TMEM123 FOXQ1 RRAGD PLAU TONSL NECTIN4 S100A10 MSANTD3 TBC1D8B DPH2 GPN3 CALCOCO2 PGAM5 H1-0 TSC22D2 CDKN1A SYTL2 KRT80 FRAT2 NDRG1 NAV2 KRT6B MRPL38 BTG1 MTCL2 COQ3 HEATR1 RRP12 DUSP6 PGK1 SCAMP3 PDGFC E2F2 PPP2R5B ERO1A NOP58 SLC39A3 CDCP1 ADGRF4 B3GNT5 DHCR7 LDHA TIMCC BNIP3 RRP7A MLKL NUDC KYNU GPI PHB1 CNOT8 PLCH1 FXN TUBB2A PRMT3 SNX9 SAC3D1 WSB1 NSUN5 DSE HOXA11 BCS1L CYP1B1 TRMT61A SUPT16H HSD17B7 PRMT1 CD109 PRXL2C PKP2 LOX MPV17L2 PLPP2 RNF122 TGFBI PCBP3 ACOT9 SYDE1 TMEM97 MAFF FAAP100 DCTPP1 SLC1A3 MYH15 DDX51 CCT5 PLOD2 TOMM22 SNX10 PUS1 ANAPC2 ID3 NBPF8 KCMF1 BIRC3 DHRS7 VIM ZNF202 MYPN SCARB2 MCUB AMER1 ITGB1 TACO1 DSCC1 CDC25A RPS6KL1 UGP2 PTGES2 SUMO3 MRGPRX3 NAF1 CREG2 HSPA4 DUSP10 FGFBP1 SIGMAR1 SDR16C5 ITPR1 FRY FEM1C IGFBP5 TREM1 YDJC CNIH4 PCYOX1L STC2 ABLIM3 SLC2A6 DDX11 MUC1 ANKRD13D EPOR SERPINB8 SEMA4B CEBPG SSBP2 COPS6 ARL4C SLC25A1 RAB22A PYGL HSPBAP1 S100A4 SACK1D CAPN2 TIPARP GCDH SESN3 CNN3 CSTB PTGES ENDOD1 SRSF2 ERVMER34-1 PTPRR KIAA0319 POLI UBALD2 NFIL3 MCM2 DLX2 SRSF7 UBE2R2 COL4A4 SEH1L ADAM12 MT2A ASNS BOP1 CBX2 AGPAT4 POFUT4 CXCL8 CLIC4 NFATC2 INHBA TTI1 KBTBD6 APEH FAM167A HGH1 PRPS1 DDX56 CENPB UNC5C DNAJA1 LAMP2 S100A7 CCNA1 SCD HPGD DYNC1I1 MRPL15 CHORDC1 NGFR JAG1 CTSV DNAJB2 PITPNC1 BRD10 NXT1 COXFA4L3 WDR75 FAM162A AHNAK2 BAG2 RABEPK SACK1B EFNB3 DDX10 PFKFB3 GNRH1 HTR7 CFAP96 PODXL2 ACE MTA2 MOB3A UTP11 DFFA TNNI1 RAET1L RGMA FYN NTMT1 TFCP2L1 MRPL28 LYAR ASF1A MYBBP1A VGLL3 NOTCH1 SOX4 TES BSPRY MYC SULT2B1 COL4A6 PBXIP1 LZTFL1 SLC1A1 SMAD9 ERRFI1 SAP30 PELP1 TDRD7 TNS3 KANK1 SRCIN1 SPRR2D MRPL20 ARL14 LTV1 CAPG BZW1 NASP IL17RD SMIM3 RTN4 NCR3LG1 TNFAIP2 CIAO1 PIGQ OXSR1 SFR1 RLF SLC43A2 CD59 PACSIN3 SLITRK4 SELENOI SETD1B GLCE TOMM40 TIMP3 NRIP1 LY6E MCRS1 DNAAF9 AURKAIP1 PIGV ABCC2 ACAA1 CD99 NRP1 SET C1RL USP18 SSRP1 C11orf68 CYCS S100P ENTPD1 DHX29 SPRR1B NEURL1B KRT17 RRP1B TCTN2 WDR4 TMEM59 FARSA KLF4 GDF15 RPS19BP1 CSTA DSP IL1A AAAS MRAP2 TOMM40L MAF TMSB10 CEACAM6 PLIN3 NOL11 BARX2 FLRT3 GPAT3 GPR146 STN1 TTC9 STX11 XDH CABLES1 TBL3 ISOC2 RIMKLA FAM13B MSMO1 SNX33 P4HA1 IRF6 CTSB ENTREP3 LSM2 LIG1 C8orf58 TRIB3 TTLL12 SNTA1 CYP1A1 MYB KDM3A DHCR24 GPRC5A HSD17B10 ROR1 DIPK2A SOS2 MLLT3 TNFSF15 AKR1B10 ARHGEF19 CD82 BEND3 RERG WDR5 IL27RA CCL2 CD55 CAST UTP20 FGF2 SLC19A2 PPM1G CHST15 SMARCD2 IDI1 EIF4E3 EBP PDCD1LG2 TMEM87B SWT1 ETV6 ADCK1 NPY1R IL1RAP CMTM8 HLA-B IFI16 PTEN POLR3D SFXN4 UTP14A SHISAL1 BCL7A SLITRK6 NUP210 TXNIP SAMD9 ATP6V0E2 PRKCA TIMELESS IL13RA2 NUCLEOLIN LAMA3 KLK10 SOX9 U2AF2 WNT10B CHCHD10 MNMIP1 DOCK11 DUSP1 MB ANTXR2 SOSTDC1 HK2 NEURL3 NOC3L

Column: pone.0281396.s006.xlsx-GO_Genes-Unnamed_1
Caption: provided GO enrichment analysis to show the affected categories in hypoxia vs normoxia in **S2 Table**  GO categories from S2 Fig.File contains supplemental tablular outputs for the GO category analysis.(XLSX)  Click here for additional data file
Genes (1293): GLTP NUDT16 PSME2 NLE1 METTL2A ADSL SGMS1 CLIC1 NOTCH1 CAV1 DDX23 PGAM1 LRAT AKAP17A DFFA ARRB1 CPEB2 TUBGCP3 LAMTOR2 FERMT1 ERI3 GPAM FDPS IGF2BP3 ABCF1 MTA2 APRT SLC1A3 FGF9 TRA2B CHDH CSF1 SF3B4 HSP90AB1 NARS2 POLE3 ADAM17 C1QTNF1 DHX16 SLC7A11 FASTKD2 TACSTD2 BEX3 ELAC2 MTG2 MRPL50 EIF2B3 FAM20C COQ8A GMNN CCL2 PADI1 POLR1H ASNS ADAM9 RNMT DGAT2 ABCG1 MPV17L2 WDR45B RTCB ATF4 TRMT61A FYN RPL35 CCN2 PRPS1 KRT16 SRCIN1 MRPS7 MRPL54 ATP7A PPP2R5B UGT1A7 GAB1 NUP62 WDR36 RPL8 GTPBP4 CDS1 SRPK1 OFD1 MTPAP CORO1C NOP14 ALDH1B1 RIGI KHSRP CREBRF ATRIP NFKBIB DHODH TRPV3 SF3B5 BAG3 G6PD RCC1 POP1 MRPS34 MARS2 USP19 PCK2 DAD1 NIBAN1 EIF3J HSP90AA1 PPM1G TIMM10 MYBBP1A KIAA1549L ENO2 OSGEPL1 MRPL57 TEK RIDA HIF1A TGFA MAP2K7 HPGD YAP1 RPS20 CDC123 GYS1 DKK1 CD2AP UTP14A COQ3 SMARCB1 EIF3K KLF2 TNIK DCXR MET METTL1 ERAL1 KAT2A TIPIN PNPLA8 ELAPOR1 CITED2 SERBP1 UGP2 EHMT2 MCM10 SMPDL3A TREM1 PRDX3 SORD STARD7 CSGALNACT1 TFB2M BEND3 RRAGD NPM3 FDXR P2RY2 ATP5MC1 ELOVL1 TOMM22 FBL F3 MYO6 TMOD3 PGK1 TIMM23 UTP20 NOC2L LRP5 PARP1 LSG1 SH3RF1 IGFBP5 ANO6 MRPL38 ETF1 RETSAT ZWINT PDLIM1 GINS3 IGFBP4 PFKP PRDX6 PRKAA2 TOMM5 UROS IER3 MTERF4 SLC16A1 TIMM21 ARNT2 DUSP3 AURKA CDKN1A IRF6 PADI2 RBM26 ISOC2 DUSP10 ING2 EGR1 PNPO DDX51 FTO OSCP1 MRPS15 SMAD6 PRELID1 ENG SLC25A33 ASF1A XPO7 CCNA1 RPIA KLF10 H3-3B PSMB6 IMP4 DHX35 AGR2 NFIA RNF128 HSPA1B CYP2R1 APEX1 HSPE1 PMS2 NAA15 FIS1 POLA2 POLR1B STK32A PGAM5 DUSP18 PAM16 GTSE1 PPL CTSV MRPL42 AARSD1 PRLR SAMD8 NUP210 MAFF POLR2E MTHFD1 IFI30 ALB CUL4B XPA PDCD10 CREBL2 MRPL14 TOMM70 MRPL41 INSIG2 POLR3B ST8SIA6 ARL6IP5 CAPN2 PBX1 STOML2 ADORA1 STC2 F2RL1 MECR IFT172 TRMT10C ID3 NOL8 FASN PDGFC MAGOHB COA3 NIFK REPIN1 SNRPE TP63 ZFP36L1 CDH3 ESS2 PSMD3 EXOSC2 NSUN5 TSEN54 SETD1B ANG RRAGC TGFBR1 FAIM2 COL17A1 SVIL HSPA1A IMPDH1 RORA GEMIN4 FEN1 QSOX1 PPIL1 SPRR2A OCLN ACOT7 MRPL46 RIOX1 RFC3 NOP10 CELSR1 BOP1 TRIM21 MOCS1 AUTS2 CTU1 NOM1 SRSF2 PIAS2 MICA UPRT CD163L1 MVK REXO4 LIF TCOF1 TACO1 TXN2 CBR1 SLC28A3 IRS2 PRPF6 CLDN1 FOXO3 YTHDF1 SNRPD3 MCMBP UTP11 TOP1 LAMTOR3 CDC42 LIPE CTNNBIP1 TOE1 STAC SCIN MCUB EPHB1 ANAPC2 SEH1L GAS1 ID1 TNFRSF19 SART3 DSE PRR5L GGH TATDN3 SLC29A2 TGFB2 TAF1C MTX1 SELENOI PTGES2 WNT9A SHMT2 PHRF1 GBE1 SGPP2 NUP35 CRCP PLAGL1 CHST15 EIF5A NXT1 SAMM50 PRP4K DSC3 SERINC3 CAST RPS15 HEBP2 RPA2 CMTR1 PPP1R3B LARS2 IL12A HECA PLAUR MRPS2 PRMT1 SLC35C1 E2F2 KCNMA1 FASTKD4 PSMB8 POLD1 LUC7L FZD7 COASY NOP58 PRPF19 TIMM8A FBXL3 BDH1 ANXA1 FOS STN1 SCD MKNK2 CTSB SEC14L2 C2CD5 NUP155 VCPKMT PRDM1 XPO4 SRD5A3 BMP2 AARS2 CA9 AKR1B10 CIB1 GJB2 ZDHHC8 CDC20 ACVR1 EGFR MCM2 EIF4E3 SRSF7 ATXN1 TUBG1 EBNA1BP2 PLCE1 DDX31 UTP18 BCL11B PTTG1IP PPIH BAG1 ALDH1A1 CAD ULK1 UNC5B PLAU SLC25A19 NOL6 TAF1A FKBP4 UBQLN4 ABLIM3 S100A7 CBLB BCL2 MRPL2 CRABP2 JARID2 PERP ORC1 MTCL2 ALYREF AIDA SPRED2 CAMK2N1 ITPR1 ENDOD1 NUP160 RPUSD1 ANXA3 MRPL4 UTP15 TARS2 CAVIN1 TCF7L1 PLEKHA8 TSFM CD14 PSAT1 SRRT IL1A NNMT MRPL23 CIDEB NPY1R OLAH CSTF2T KPNA7 FABP5 HSPA8 LDHB UMPS SDHAF3 OAS1 MEX3D SMAD7 FOXN3 POLR2K TPM4 IFI16 MICB BIRC2 MCM5 MMP16 LAMP2 ITGA6 PPARD PKM DSCC1 RBCK1 CARNMT1 RPF2 B3GNT3 UHRF1 PUS1 PGF DDX56 MCM7 EEF1AKMT1 MLX DNAJC1 SLC25A15 FBXO32 VDR SPRR2E NUP153 ZNHIT6 NUCLEOLIN MAD2L1 PINX1 SLC17A5 UTP25 MRPL39 RBPJ PSMC4 BIK RNF149 ALOXE3 TNIP1 RTN2 ALDH1A2 GPR37 PNPT1 SLC25A17 KLF6 MLST8 VARS1 RFC2 BIRC3 SOCS5 PUF60 TRUB2 CADPS2 KANK1 ARRDC3 CEP131 NFIC GALT HEATR1 MCM4 TRMT112 ITGB3 LAMA3 ADORA2B WDR75 RRP9 CYLD MRPL20 SCEL ATIC SNRPD2 SMN1 CDC6 ZC3H3 ATF7IP SMPD2 SNRPA1 INPP5D PDP1 MAP2K1 FOSL1 BLM EIF1 SNRNP200 ACOT9 GNRH1 NMRK1 PKIB MYOF POLR2G SNX25 DPM3 HK2 AKT1S1 SRXN1 S100A9 LTBR COPRS CLK1 PRKCA DDX47 BNIP3 UTP3 UBIAD1 SNU13 TIMM17A CYCS MRPL21 ANXA5 ADM RECQL POLA1 FPGS CSTF2 SKIL CARS1 SLC25A10 AMT TUFT1 RCL1 ALDOC POLR1E E2F4 SUPT16H TRADD CAPG LRWD1 BNIP3L OGA WNK2 PLCH1 EFNB2 SWAP70 KRT17 TKT ADAT2 LGALS3 CSTA ALKBH5 MCM3 E4F1 TCAF2 FAM13B TIMP3 KYNU CHORDC1 DNAJA1 NGDN EHMT1 CHMP1A CNOT8 RSAD1 ESPL1 ERCC2 IMPA2 PML SORT1 ITPK1 ID4 PPP4R3B PRMT3 CAB39 BRAT1 ELOVL5 RBM39 KDM3A NDST1 IFT88 TIMELESS NOC4L CHMP2B AHCY NCBP2 PRPF38B ITGB4 TMBIM1 SEMA7A ALDOA DHCR24 MRPL3 EARS2 BMF PTPRR PTGS1 PDE12 ATG5 RMI2 WNT7B SLC44A3 RASL11A PEX1 TAOK1 EDEM1 TMEM161A MAP3K8 EIF4G1 HMBS LOXL2 TP53INP2 NUP188 AHNAK TUBGCP4 SUPV3L1 UBE2B MTRR ANLN DDIT4 CDK5RAP1 U2AF2 SH3BGRL3 HBP1 PSME3 PICK1 NUP107 DNMT1 TRIB3 PGD ISG20 DDX11 FHL2 B4GAT1 ZFP36 CHCHD4 PPP1R15A RANGAP1 RARA RNASEH1 NME1 MCL1 POLR3G HACD1 MRPS26 CCR1 FAM162A AAAS RIOX2 HNRNPC CASP14 SLC29A1 INPP4B SLC25A37 PLOD2 DDX19A MRPS6 DNAAF2 MRM2 HNRNPR NDUFA13 PDLIM7 PRMT7 SLC25A20 SPRR2D RINT1 ZNF277 PA2G4 MB SAMTOR MRPS12 RBM28 BMAL1 WRAP53 HIPK3 CCAR2 STING1 UGT8 ZW10 RRP8 ZNF655 AURKAIP1 BAG2 EBP SSNA1 MRPL18 NOL11 SDR16C5 TBL3 YWHAZ GATM PUS7L SOCS2 PYCR3 PHEX SMARCD2 SH3BP5 RALB RBM25 NUFIP1 DSC2 TUBA1A FGF1 MAPK7 PDK1 MCAT WDR5 CXCL8 JUND IDH3B NRP2 RPL39 PRNP AIFM1 NCOA1 MLLT1 SEC61G SLC25A1 FOXQ1 CNOT9 SSRP1 SLC25A39 ISG20L2 GIPR POLR3H TPI1 CTU2 TMEM147 FUCA1 CSE1L MUC1 RRAGA NMNAT2 ETS1 POLRMT WDR12 RRS1 MOAP1 PHB1 GPD1L SNRNP35 PSMB2 KARS1 TRIM28 SRSF3 DEPTOR SRRM1 FHL1 MPHOSPH10 PTEN BNC1 MLKL TSR3 DUS1L ATF5 MYB SUCO TPT1 AREG HNRNPF WDR3 RPUSD2 NPEPPS BTG1 RRP1B LSM10 SNX33 TP53INP1 CDC25A SLITRK6 EZR MAP1LC3B METTL8 SLC25A36 ULK2 EPB41L5 MRPL24 EGLN1 GINS1 NR1I3 PFKFB4 GNL3 SLC5A6 NDUFAF5 POP5 PSRC1 TOMM40 SURF6 CDC37 PAF1 LAMB3 HMGCS1 TGM1 SLC35D1 DKC1 DDX39A NAGS PCNA RFT1 MRPL15 TYMS MRPL36 RBFA XDH CLP1 STK4 SPRR1B CDK5RAP3 PSMD12 PSEN1 CDK6 RPL7L1 MRPL12 EIF6 RBM42 PLAT TLR3 SLC9A1 FTSJ3 FOSL2 ERRFI1 CETN2 GRB10 LCN2 NHP2 PEX5 PLOD1 AKR1C1 SESN3 MVD FARSA OPTN E2F1 ISYNA1 CASP4 FAS XAB2 CSK PPP2R2A GCDH MMP7 PSMB5 EXOSC4 PGM2L1 MRPS30 RRP1 QTRT2 MRPL16 POP7 IVL SSB TOMM6 NRBP2 GOT2 SPOUT1 ATRN CYP1A1 MRPL11 LARP6 NOP16 SET PFKFB3 IPMK TRAP1 MSN SLC25A11 IL1RN CPSF7 GABARAPL1 LIN52 PES1 KRT6A INTS11 TDRD7 HSPA4 VEGFC CTNNBL1 RRP7A NABP2 DDX1 SNRPF GCLC PRMT5 GTF2H4 SLC2A3 HNRNPD SOCS3 NOP2 FTH1 SUV39H1 JAG2 INHBA IL6R SIAH2 GBP1 SPRR3 ELF5 POLR2C BMS1 RPP40 MXI1 SMG5 ILF3 POLR2F APTX SOSTDC1 PPARGC1B SH3GLB1 S100A11 RHOU MRPL28 SHPK ARV1 POLN RAB6A ZNF622 TOM1L1 SNRNP25 WNT10B TFAP4 PNP AKT2 IWS1 NAXE HES1 USF1 ELOVL6 CTH CST6 PRPF3 SLC2A1 H1-0 TRMT1 LSM6 LAMTOR4 DEGS1 N4BP2 MRPS9 EIF3G GNAI2 RAD51C ERO1A RPF1 DHX9 LSM2 SNRNP70 CD109 EPHX2 AKT1 TET2 SOX4 UQCC1 PALLD PUM3 ZNF593 EGLN3 GSK3A VEGFA CDCA5 CTSK HCFC1 RAB8B SCOC POLR1G LDHA RB1CC1 OSGEP DYNLL1 AADAT SNRPC CD24 FGF13 PARL PSMB3 PDK3 LPIN2 PEX16 TMEM123 ACER3 NPC2 TONSL MRPL58 PTGES MYC DYNLT3 NOP56 NGFR SKP2 SF3B2 KMT2E HMGCL ACACA ZC3HC1 RPS6KA2 DDX21 DUSP6 ATR ITGB1 EXOSC7 UPP1 GJB3 CLIC4 COL13A1 PRMT6 MTOR HSD11B2 G3BP1 RRP36 SLC25A4 UROD ECM1 HRH1 SLC25A24 GPI KATNB1 NTMT1 LMCD1 CYP1B1 NRP1 FXN AAR2 CNOT3 TRMT6 POLR3K SLC35A3 PEX6 HRAS PPP1R1B FGF2 TWIST1 EIF3I GEMIN6 DUSP22 FUT3 MIEF1 AQP3 SOX9 CDC45 PTK6 HSPA1L TRPM8 PQBP1 UBB YBEY KAT2B SNRPD1 GJA3 BRIX1 PLA2G4A ING5 OSBPL5 EDN1 MEX3C NBR1 C1QBP PSMD11 KMT2C CAV2 NCLN NHERF1 ATP2B4 PLK1 TSR2 DUSP5 TMT1A PRXL2B HSPD1 ATF3 CEBPB SLC35D2 AKR1C2 EMP1 USP39 BCL10 POLDIP3 ESRP1 PEMT MISO1 TNPO2 GCLM RANGRF DCAF13 RASSF1 SRSF6 IL1R1 FECH HMGA2 DARS1 NR4A2 FARSB CCNE1 IGFBP3 RABGEF1 PPIF METTL13 H6PD SSU72 CD70 GATD1 LIG1 F2R ACSBG1 CSGALNACT2 EDN2 ZFAND2B POLE2 NASP CDK4 NMT1 SPR DUSP1 MRPL27 RUVBL2 BMPR2 AATF MSH2 WDR4 JUN GSR NDC1 PDIA3 RARS1 PYGL FLAD1 WRN GEMIN2 GPT2 FARS2 FLNB CARM1 CPT1A GEMIN5 CALCOCO2 FZD1 CPSF1 MRTO4 TNFRSF11A AURKB WDR46 PMEPA1 QTRT1 NDRG1 OXSR1 LAMC2 SMYD2 ANGPTL4 GPS1 HSD17B10 KLF4 SLC26A2 UPF3B POLD2 PFKM RNASE4 GAR1 POLI HYOU1 CLPB NOG PPAT NAF1 TIMP2 GAPDH PGM1 WFS1 STC1 GCNT2 BCL3 MRM1 FDFT1 GPRC5A LAS1L GNL3L NUP93 MRPL49 MTHFD2 VLDLR USB1 TXNIP TAF7 HMGA1 CYB5R2 SPRR1A EBPL KRAS NOLC1 SLC35A1 BAX RITA1 SUOX POLR3D VEGFB SPARC ORC5 IDI1 ARHGEF16 DSP PRKAR1B CSPG5 GPX4 DIS3L DAPK2 JAG1 SNRNP40 UBASH3B TMEM109 NSUN2 BYSL DCPS IGBP1 OSTF1
